Paper: PMC12001159
Source: Rummagene, which extracts columns of genes from supplementary tables. Genes are given as human symbols even where the study used another organism, and not in the table's order.

Column: FEBS-292-1950-s002.xlsx-154_similarity_network-perturbagen
Genes (153): VIM RXRG HMGB1 PFKFB3 PDPK1 DROSHA ZIM3 CRKL NDUFA1 ESYT1 NDUFAF4 PFKL ESR2 PHACTR1 CREB3L4 SPIC DDR1 GPR101 KCNK1 ARG2 TRPM2 HMGN4 USP7 RIPK1 QRSL1 GNE PROCR DYRK3 CXCL1 PPIA SOX2 PLPP3 LTBR STMN1 CSNK1E NKX2-3 ERBB3 PFDN2 ITGA2 CTSL IL15 H1-4 HMGCS1 OAZ2 TLR9 EGFR ZNF8 LEF1 TRPS1 RNF125 KIF11 RBM34 ATF6 ZNF658 ZBTB20 TUBD1 ZNF263 FOXO3 KNDC1 ARL1 HCFC2 IRS1 YAF2 PROC HMGA1 LIN28A THBD RPS16 CNOT8 KRAS IL2RB RPS15A TERF1 BMAL1 GYG1 LIPH RUVBL2 SLC39A6 STK33 BBS9 SPP1 TNFRSF14 ZNF366 BLM CAMKK2 AKR1B1 VRK1 WRN DNAJC1 PJA2 ASGR2 TK1 RBMX AKT3 CTNNAL1 MAFG GNA11 SOD1 HPD GIT1 PSPH NME9 FADS1 EIF2AK3 PSMB7 RPS14 TUBB2A NEK7 MCM8 TAAR1 EPN2 ICAM1 TLE1 ATR JAK1 HMGB4 RHOB KNG1 KREMEN1 PDHA1 AFF4 PTP4A1 SDHD OTUD3 MAP3K5 HHEX MTHFD2 GABBR2 DIDO1 ARHGAP35 FDX2 WARS2 ZNF232 GBP2 UQCRC1 CCNA1 NME4 GMPS PARN TP53RK VEGFD ZNF623 KAT5 BMP2 AURKA MPI ADAM17 HRAS SMAD4 AK3 FRAT2 RPS5 POP4

Column: FEBS-292-1950-s002.xlsx-drug_target_network-gene
Genes (44): IRS1 TLR9 PTP4A1 ADAM17 SOD1 GNA11 ICAM1 PDPK1 SMAD4 DYRK3 GABBR2 KRAS VIM DROSHA BMP2 TUBB2A EIF2AK3 DDR1 KAT5 EGFR PPIA CRKL RIPK1 NDUFAF4 HMGB1 WRN HRAS MPI LTBR PSMB7 RXRG IL15 PSPH STK33 CSNK1E ITGA2 FOXO3 AKT3 CAMKK2 AURKA BLM IL2RB ERBB3 ATR
